Source: Rummagene, which extracts columns of genes from supplementary tables. Genes are given as human symbols even where the study used another organism, and not in the table's order.

Genes (57): MXRA5 IER5L SNAI1 GADD45B TNFAIP6 ALDH3A1 CXCL3 FAM43A RPS16 CXCL6 BIRC3 BCL2A1 KLF10 HES1 FMOD SFRP2 PTPRD IL6 RIPK2 SGK1 IFIT3 GDF5 TSLP C11orf96 PLEKHF1 G0S2 ADGRD1 STC2 MMP3 TM4SF1 EDNRB CSF2 SOD3 GPC3 CH25H PMAIP1 TIPARP CSRNP1 CADM1 SMOX SLC12A7 NFKB1 A2M GCH1 PTX3 HUNK CCL20 CXCL1 PTGES ID1 BMP2 CXCL8 CXCL2 KLF6 EPGN HIVEP1 IFIT2
Column: pone.0188755.s007.xls-S4_Table-S4_Table
Caption: lists of all of these differentially expressed genes are shown in S2, S3 and **S4**  DEGs identified between F. n-infected GF(P4) and F. nucleatum-infected GF(P22) cells.(XLS)  Click here for additional data file

Genes (36): ID1 KLF10 CSRNP1 PLCXD3 INSIG1 DIO2 SOD3 POSTN PTGFRN CYTL1 CPE ID3 NR4A1 SMAD7 TRIB1 NFKBIA EYA1 LIF DHRS3 MAP3K8 BHLHE40 GADD45B RPS16 NPTX1 SYNPO2 TM4SF1 SEMA6B SFRP2 CHODL HAPLN1 TMEM178B SYTL2 PTPRD MAFF CMKLR1 FMOD
Column: pone.0188755.s006.xls-S3_Table-S3_Table
Caption: Full lists of all of these differentially expressed genes are shown in S2, **S3**  DEGs identified between uninfected GF(P22) and F. nucleatum-infected GF(P22) cells.(XLS)  Click here for additional data file

Genes (83): NR4A1 ACKR3 CXCL6 CXCL8 NFKBIA GCH1 ZFP42 ENC1 PTGS2 ITPRIP NINJ1 IL32 ZC3H12A SACK1G PMAIP1 CH25H ZNF469 MAP2K3 TUBB2A VCAM1 CXCL1 NKX3-1 TNFAIP3 MAP3K8 ANGPTL4 SLC2A1 RASD1 SERPINB2 JPH2 MFSD2A SERPINE1 BIRC3 TXNIP TRAF1 MMP3 IL11 SMOX HBEGF IFIT3 IFIT2 CXCL2 TFPI2 BCOR PDGFA NFKB1 SLC39A14 PTGES CCL2 NEDD9 FZD8 SHB RCAN1 IL6 PTX3 IRF1 SPHK1 EREG CD274 IRAK2 GEM LIF TNFAIP6 HAS2 GBP1 TNFAIP8 EGR3 BMP2 RELB NUAK2 IL1A G0S2 IFNB1 ERRFI1 GPR68 NFATC1 TSLP NFKB2 MSC HUNK NOCT ADAMTS15 BCL2A1 RRAD
Column: pone.0188755.s005.xls-S2_Table-S2_Table
Caption: Full lists of all of these differentially expressed genes are shown in **S2**  DEGs identified between uninfected GF(P4) and F. nucleatum-infected GF(P4) cells.(XLS)  Click here for additional data file

Paper: PMC5708803
